Gene lists read by software from the paper's tables and supplementary files (Rummagene). Names were converted to human gene symbols, whatever the organism studied; row order is not kept.

Genes (21): ADRB1, ADRB2, AHR, ALOX5, BRCA1, COMT, CYP2A6, CYP2D6, DRD2, GSTP1, KCNJ11, MTHFR, NQO1, P2RY1, SCN5A, SLC19A1, SULT1A1, TPMT, TYMS, VDR, VKORC1
Column: v1.xml-Table_1-Gene

Paper: PMC2833269
